Paper: PMC12051277 (part 5 of 7)
Source: Rummagene, which extracts columns of genes from supplementary tables. Genes are given as human symbols even where the study used another organism, and not in the table's order.

Column: 12943_2025_2320_MOESM5_ESM.xlsx-S4_04_Venn-DEPs-Unnamed_30; 12943_2025_2320_MOESM5_ESM.xlsx-S4_04_Venn-DEPs-Unnamed_32
Genes (452): CASP14, RFTN1, JPH1, CNPY2, GSDMA, KRT6B, H1-10, IK, PAG1, SNW1, YWHAZ, DNAJC19, PEX14, DPM3, DENND1A, HGH1, RPS25, PLEC, TGM3, HAL, NDUFA11, PIGR, POLR1D, SARNP, MSL1, MSN, NHP2, SSBP1, DCTN2, CTNNA2, YBX2, CSTB, TFAM, WASL, OGFOD1, KRT16, TJP1, DSP, TGM1, ZC3H14, ERF, CAPRIN1, AK3, PCGF2, NDUFB10, MAN1B1, LGALS7, CDC50A, CYCS, CTSD, BBX, CHMP5, NSMCE3, DMAC1, NOLC1, AK4, KPRP, TMEM9, CEP170B, CLIC4, MDP1, NUP98, H1-2, STMN1, FABP5, KRT6A, KRT14, FUBP1, SLAIN2, WDFY1, JUNB, APOA4, NUSAP1, CANX, DOHH, NENF, GNL3L, YBX3, TACO1, ATP1B3, SPRR3, PDLIM1, MNT, TMEM167A, BAG3, PIN1, KRT80, RNF126, M6PR, FBXO42, TRUB1, NUDT1, LUM, NQO2, CHMP1A, CDT1, FTH1, UBQLN1, KRT77, LAMTOR1, SRXN1, STMN2, TMUB1, LAMP1, PIN4, PBDC1, DDT, SERBP1, CREB1, CNOT9, MPST, SFN, MYL6, RAD23B, TPD52L2, FLG2, CHMP4C, PSMD9, C1orf116, RPL38, NDUFC2, DSC1, KNSTRN, PEA15, LSM7, TADA2B, TMPO, MTPN, HSPB1, TCEA2, UQCRQ, STAU1, ATP5MG, NECTIN1, CCDC124, HNRNPDL, CDC34, AGR2, ITGB6, APOE, KRT5, VIM, HSPE1, SOD2, BIN3, PRKCI, CISD2, KHDRBS1, FLNC, NHSL1, POM121C, PGLS, TOX4, BCL2L12, DDX46, FXR2, CBFB, PSME1, DAG1, CST6, CTSH, MICALL2, SRSF10, ANXA2, COXFA4, RPL17, PRKCA, LRRFIP1, UFC1, SBSN, SERPINB12, RPLP2, CALM1, TCOF1, FLG, SUMO2, PPT1, POLR1G, CCT6B, UBE2G2, LIN7A, IGSF8, ITGB1, NPM1, KRT71, SOD1, GAR1, DERPC, PPP1R2, YBX1, MRPS16, MANEAL, CSTF2T, KRT79, CSTA, HMOX1, STIM2, S100A8, MACF1, RPRD1B, CDSN, SRSF3, IAH1, PRB1, HBA1, SNX15, NPTN, PGRMC1, RANBP1, ERH, NUDT9, TMOD3, KRT2, SUB1, SERPINB3, CDCA5, ALB, SRSF9, TMEM11, RCN1, SCGB1D2, ASAH1, SEC16A, PPIA, EMC7, KPNA3, AZGP1, CYB5A, HCCS, TRIR, NAPG, DNAJC13, SSBP4, CCDC167, HMGB3, AK2, KRT1, H4C1, OSTF1, AVEN, SERPINB5, C1orf122, AGPS, MRPL11, EMD, WBP2, CALR, COQ4, PEBP1, RCN3, GGPS1, GPR180, USE1, AFP, COA7, S100A14, FLYWCH2, ANXA1, POF1B, CGGBP1, NHERF1, ARG1, PAFAH1B2, ACBD5, PTRHD1, LPCAT1, LSM14A, PCNP, DR1, MRPS18B, SYAP1, MORC3, KRT19, NME1, EDF1, PPP1R14B, SAP18, IVL, ADAM9, HIGD2A, CUEDC2, ECSIT, GINS3, PYM1, S100A9, PKP1, ERO1A, HPRT1, CPA4, PPCDC, NUP58, CSTF2, TOR1AIP1, PLIN3, HPDL, KRT17, HRNR, RPP38, IRF2BP2, CLIC1, IGBP1, SCP2, HSPB6, ATXN2L, KRT13, CNN2, PDCL3, AK1, SNX1, SLBP, KRT9, APOO, NOTCH1, ABHD12, UBL4A, KRT4, ACAA2, PMF1, ZZEF1, SLIRP, CIAPIN1, CDC37L1, ALCAM, CHMP2A, BHLHA9, NOL11, DAD1, GSTO1, FUS, BIRC6, PAFAH1B3, CLU, VPS28, SF3B2, FAM241B, H1-5, SNAP29, HNRNPH3, CAMLG, FERMT2, DDAH2, KHSRP, EIF4B, JUP, NAXE, CDV3, GLO1, NDUFAF4, KRT10, MT-CO2, BCAS2, CALML5, PRCC, ACAD10, TPD52, TBCA, SEC61B, EEF1B2, HNRNPAB, CAST, PFDN5, ATP6V1E1, EPHA2, STX8, PEX5, DSC3, KRT78, TSN, UBAP2, FAM162A, TFAP2A, RBM27, UBE2H, MRPL13, MYCBP, NAP1L4, EIF3J, ERGIC1, KMT2A, ENSA, ELOC, MBIP, COPS8, SMARCE1, PODXL, CD2BP2, SSX2, ATP5ME, OGN, WAC, GOLM2, H2BC12L, LYSMD2, HEXIM1, TYMS, ATP5PD, CRKL, UBE2M, NUP35, MSRB2, MRPS23, CRELD1, BRI3BP, MRPL14, SERPINA12, CEP290, PFDN2, NOL7, TMEM126A, SPRR1B, HEBP2, MDC1, TPP1, RBM3, RPS5, BCAP31, NECTIN2, TMEM165, ATP5PO, LARP4B, G3BP2, CTSC, HAX1, ULK1, C1orf198, UBE2N, PCLAF, STIP1, S100A2, BOD1L1, KPLCE, LARP4, PYROXD1, STX12, NFKB1, PTGES, MRPL41, SEC61G, LGALS1, VRK3, VAPB, DSG1, VGF, PMVK, UROD, PRH1, BSG, KDM5C, NCBP2AS2, CTTN, TCEA1, HEXB

Column: 12943_2025_2320_MOESM5_ESM.xlsx-S4_04_Venn-DEPs-Unnamed_36; 12943_2025_2320_MOESM5_ESM.xlsx-S4_04_Venn-DEPs-Unnamed_38
Genes (412): SPRR1B, ZHX3, KRT80, SLC29A2, MORC3, DDAH2, HCFC1, CNOT9, COX4I1, LYSMD2, NDUFA12, DDX52, RANBP1, CKAP2, NDUFA13, RAD23B, CCDC126, HNRNPH3, PSMA1, PET100, ZNF324, SAFB, PCBD1, CIAPIN1, STX8, CDKN2C, RBM7, CTSD, MRPL14, LYZ, S100A14, KRT5, PRAF2, PIK3R4, CNN2, ASAH1, SDF4, MRPL11, CDCA5, POLE3, ABHD11, PGRMC2, PMF1, VTI1B, NDUFA8, M6PR, YBX1, SYNJ1, SCO1, RBM33, RPLP2, ERO1A, F11R, NSL1, ERF, GLA, RCOR3, CBR1, DSP, IVL, MRPS16, TRIR, RTRAF, MEPCE, CSTB, NAPG, NFKB1, KHSRP, UBE2G2, CSTA, C1orf122, SSR1, POLR3D, UBE2T, DSC1, BTF3L4, TMTC3, KCTD15, PFDN6, LRRFIP2, RASA1, ECM1, KRT14, MRPS23, TOR1AIP1, FUBP1, TMEM126A, ESS2, PPIL1, FBXO42, BKGD, DAG1, GSDMA, HMGCR, CTSH, IK, CLU, ACAD10, MICALL2, PCMT1, SON, OSTF1, AZGP1, BAG3, SP1, IGFBP2, PCBP1, ITFG2, NUDT1, NDUFV2, COX7C, NOTCH1, LGALS7, TXNDC12, YAP1, HAUS8, COMMD3, CSTF2, FERMT2, GEMIN8, NOLC1, AIMP1, SMTN, PDCL3, DDX27, C1orf116, C5orf22, ANXA2, NUSAP1, IAH1, CSTF2T, AK1, TIPIN, NUP98, ITPA, KRT85, SGTA, CNOT2, TMA7, CASP14, S100A8, YIPF6, TYMS, UQCRQ, ALB, CBFB, MMGT1, OCIAD1, COX6C, CCDC93, ATP13A1, PEX19, GPR108, CHMP1A, KRT16, CISD2, FAM3C, HEXB, WBP2, MNT, SAP18, TJP1, UBE2I, RNF181, YWHAZ, SOD2, S100A9, HEXIM1, KRT17, ARVCF, HNRNPDL, METTL26, UBE2N, WDR4, CST4, EMC6, BOD1L1, MANEAL, TSN, AVEN, ASB9, PTRHD1, ADAM9, TXN, QKI, ABHD12, LIMD1, ITGB1, NEURL4, JCHAIN, NOL9, GGCT, SUB1, CPA4, NUP58, STX12, LUM, HINT1, TPM1, DCTN2, AGO1, HMGB3, ANKRD17, CIB1, GGH, EPHA2, DUSP3, PON2, OGFOD1, ADRM1, FOXJ2, PAFAH1B2, UBAP2, SEC61B, UBQLN4, PARVB, MYO5A, C1orf198, GNS, ISOC2, MYCBP, FRRS1, CCDC167, PIN1, CENPU, VAMP8, ITGB6, PMVK, H2BC12L, ZFAND6, NOL7, WASHC2A, PINX1, BSDC1, NIPBL, C18orf32, POF1B, PTGES, DENND1A, RNF167, ATXN2L, DSC3, BCAS2, STAU1, MACF1, MINPP1, CTSC, ATP1B3, CDT1, MSN, JPH1, SCGB1D2, PRAG1, KRT6B, SPR, KRT79, ARPC5, MPDZ, TGM3, REEP5, SRSF10, JUP, C11orf68, ATP5PO, TAGLN2, TAF8, NTMT1, DNASE2, COQ7, NUDT9, FABP5, LYPLA1, CYB5A, SRP14, H2AC18, COMMD8, AK3, DHFR, SLBP, CHRAC1, TPP1, ZZEF1, SERPINB3, VRK3, SMC4, CREB1, DOHH, FDX2, C9orf40, YWHAQ, CTU1, CISD1, HNRNPK, EEF1B2, FOXP4, C5orf24, NPTN, SNAP23, SSU72, CTSB, FLG2, GTSE1, SSX2, PSME1, FOXK1, SNRPA1, LARP4B, DR1, LAMP1, ZWINT, ATOX1, MRPL38, POP4, VPS25, IRF3, SMARCE1, SYAP1, LARP4, GINS4, TAF9, MAVS, UBE2J1, NDRG1, SPINT2, CDV3, SCARB2, RPA3, G3BP1, KRT1, MPZL1, PMM2, HIGD2A, CSNK2B, HCCS, EIF5A, PCLAF, LSM6, KRT9, UFC1, PRR36, HSPB1, TACC3, YBX3, ZG16B, CPE, HINT2, ABI1, BTF3, LOX, ZFYVE19, SERPINA1, DSG3, DNAJC13, NUP50, PSIP1, FLYWCH2, SSBP1, STX6, MPST, ZHX2, GPKOW, RAE1, RCN3, SLIRP, MYOF, CALR, RPRD1B, PCNP, CETN2, ETV6, CHCHD4, TRAPPC3, SRI, NAGA, PAFAH1B3, TEX264, DIABLO, MRRF, TPD52, MARCKS, FAM234B, S100A2, VIM, RNF169, LIN7A, KRT6A, PVR, UBE2M, VAPB, GGT1, PCGF2, SRSF3, MCM3AP, RUNDC1, WDTC1, TMA16, TBC1D8, NELFE, HPRT1, LTBR, DSG1, CUEDC2, PEF1, TRUB1, NSMCE3, VASP, TMED4, CD99L2, SF3B2, ARHGEF12, PLPBP, EWSR1

Column: 12943_2025_2320_MOESM5_ESM.xlsx-S4_04_Venn-DEPs-Unnamed_42; 12943_2025_2320_MOESM5_ESM.xlsx-S4_04_Venn-DEPs-Unnamed_44
Genes (415): ANXA1, SNX12, ZNF185, CDT1, NHERF2, PIGR, ZNF503, KRT16, HMGB3, NAP1L4, SPC24, SERPINB12, TPD52, DIABLO, VAPA, PEX5, NDRG3, TMEM179B, KRTCAP2, DSG1, AK1, IVL, RAD23B, KRT10, PSME1, DNASE2, POLR1D, CALM1, MRPL46, BKGD, CYCS, LZIC, TACC3, BAG4, VIM, PMVK, DR1, LAMTOR1, PPA1, ATP5PD, ZHX3, VGF, CALD1, BIRC6, ATP6V1E1, UBE2N, CNN2, TBCA, NT5DC2, BCL2L12, NUP98, ZPR1, DHFR, AGFG1, MARCKSL1, RBM8A, COMMD8, FAM162A, ECM1, PEX14, SLBP, DSC3, CHMP4B, UBQLN1, CIRBP, FUBP3, PSMD9, NELFE, SLAIN2, MIS12, LASP1, SRSF9, JUNB, RCN3, PTGES, HEXB, FXR2, MSN, EMD, S100A16, CSNK2B, CLIC1, NR2C2AP, CYB5A, C6orf132, LSM14A, SCFD2, TBC1D8, CBFB, S100A8, KRT19, BOD1L1, HIBADH, COX7C, VMA22, STAP2, UBE2I, BCAP31, COQ7, SPR, NAPA, NDUFA12, MMGT1, OGFOD1, RYBP, UBE2T, CLTB, AFP, KNL1, PAFAH1B2, HGS, SAP18, TMEM126A, MOB1A, PIN1, MRPS23, HCCS, UBAP2, HSF1, MICALL2, STAU1, UBE2L3, CAPNS1, CHMP1B, DMAC2, ALB, DUSP3, TCEA1, FXN, FADD, PRDX5, RPRD1B, ATP13A1, NUDT1, ATXN2L, CPA4, MANEAL, CIMAP1A, SPAG7, TUBB2B, SNAP29, TIPIN, BAG6, CHMP1A, PSMA1, ASAH1, SEC16A, SERPINB3, HNRNPAB, DSP, PLIN3, ALYREF, TMTC3, SGTA, USE1, NDUFAF4, HEBP2, STIP1, RPE, SCP2, QKI, PLXNA1, BCL9L, MRPS6, DDAH2, TPD52L2, EEF1B2, VAMP8, CKAP2L, NECTIN1, ATP5ME, SSU72, NAA30, RPA3, MRPL50, DEF6, BIN3, NUP62, S100A14, PCGF2, ANXA2, UROD, HINT2, PEA15, GSDMA, ERH, TGM3, M6PR, MAN1B1, PCBP1, EPHA2, YBX1, ZHX2, KRT6A, GPR180, LYZ, NAA10, PMM2, PSME2, SNAP23, FAM241B, NTPCR, EIF3A, KRT79, TPT1, MTDH, DDT, GGH, KHDRBS1, ZNF324, COQ4, COBLL1, WASL, EXOC6B, BTF3, ATXN2, DBNL, NHSL1, UCK1, SCGB2A2, TP53BP1, TMPO, FUBP1, ING5, ZCCHC3, GTSE1, PGRMC1, PDCL3, UQCRB, PSAP, MBIP, NAXE, GPR108, OSTF1, MTX3, MRPS28, C1orf116, MAVS, ECE1, SET, HRNR, WBP2, SFN, PARVB, MBNL1, ARL3, FOXJ2, PFDN2, ADRM1, TXLNA, PRKCSH, TMOD3, HAX1, SSX2, PEX19, JUP, GSTM3, KRT9, DNAJC19, RNASEH2C, PIN4, PIK3R4, NPM1, TXN, TMUB1, ACAA2, ZC3H14, KRT17, CRKL, EDF1, CCDC167, RBM39, MSRB2, GLO1, MYOF, DOHH, SLC29A2, HMGB2, SGSH, STX7, CHMP2B, BCAS2, IGBP1, CD44, ZZEF1, HEMK2, G3BP1, BBX, BSG, NUP58, HAL, ERO1A, KRT14, C9orf40, HMGN1, MYL6, DCTPP1, STX6, IMPACT, SCARB2, CSTB, NECAP2, PARK7, S100A9, ELOC, SEPHS1, ATOX1, SSBP4, CTSB, MACF1, BHLHA9, NPTN, NSMCE3, PPIF, VPS4B, NDUFAF5, TADA2B, TRADD, HGH1, SPRR2D, CISD2, RANBP1, ESS2, NUP42, SSBP1, DPM3, TSNAX, UQCRQ, STX8, RCN1, C1orf198, UBE2S, WAC, MMAB, C9orf78, CANX, NUP35, MSL1, GFER, MRPL13, CTSH, SBSN, PDLIM1, AK2, SSBP2, CKAP2, RPL38, GSTO1, PLEC, TYMS, LOX, APOD, ACP1, NHP2, MRPL12, YWHAQ, PAFAH1B3, SEC61B, ST6GAL1, KRT1, GTF2E2, SUB1, PPHLN1, SMARCE1, RFTN1, STX12, SRSF3, KRT6B, HPDL, POF1B, SP1, DSC1, CASP14, TPP1, LSM7, FOXA1, FXYD3, CD2BP2, SERBP1, CTTN, FLG, FOXK1, UCK2, DENR, CTSD, KRT23, NUSAP1, FTH1, LGALS7, TRAPPC3, CNOT9, JPT1, CNPY2, PTRHD1, FUS, NRBF2, CLU, SEPTIN10, MRTFB, CAPRIN1, KHSRP, LIN7A, TCEA2, MPZL1, SEC61G, AMY1A, YBX3, ITGB6, UBE2G2, MORC3, MPC2, GOLGA7, PPT1, C6orf47, CIAPIN1

Column: 12943_2025_2320_MOESM5_ESM.xlsx-S4_04_Venn-DEPs-Unnamed_51
Genes (802): LPCAT1, RPA3, HMOX1, CAPRIN1, PSAP, CIMAP1A, JPT1, SSR1, NOTCH1, MSRB2, ITGB1, STMN2, COX4I1, UBL4A, QKI, ISOC2, NAPG, C6orf132, TMA16, DENR, RPLP2, SCGB1D2, NECTIN2, APOE, MEPCE, SGTA, NUP35, REEP5, STX6, DPM3, CSTF2, CAPNS1, LARP4, UBE2T, S100A14, SPRR1B, OCIAD1, RYBP, NDUFA11, ECSIT, SLIRP, NUP42, CKAP2, TAGLN2, TMEM179B, CHMP2A, CHCHD4, H1-2, OGN, VTI1B, NDUFAF5, PIN1, NOLC1, PPA1, TBCA, TRAPPC3, KRT10, POM121C, ULK1, NOL9, NTMT1, UQCRQ, HIBADH, EIF3J, KRT19, CD99L2, DEF6, CHMP4B, NCBP2AS2, MDC1, SLAIN2, SPAG7, PPP1R14B, ETV6, RCOR3, KRT6B, C5orf24, HEXB, SUB1, UCK2, LYZ, ERGIC1, NDUFA8, CENPU, TPM1, STX7, H1-5, POLR3D, SEC61G, TFAP2A, LOX, PTGES, KRT79, SAP18, COPS8, TIPIN, DDX52, RBM8A, HSF1, SSBP2, NUP62, KRT23, KRT2, PPHLN1, NDUFAF4, JPH1, EPHA2, LSM14A, S100A2, AGFG1, SCARB2, CLIC4, UBE2N, HNRNPH3, PSIP1, GLA, KNSTRN, GOLGA7, PGLS, CBFB, H2BC12L, KPRP, S100A8, ATP5PD, DIABLO, C9orf78, PRH1, SEPHS1, BHLHA9, ITGB6, PEBP1, BIN3, RCN1, AGO1, CRELD1, GGH, EMD, PFDN2, YWHAZ, STX8, CST4, LIMD1, FUBP3, RNF181, IRF2BP2, SERPINB12, PDCL3, NELFE, PRAF2, PCBD1, SOD1, HIGD2A, DENND1A, CCDC126, RPP38, FAM3C, TP53BP1, TPP1, EWSR1, ATXN2L, SMTN, UBE2L3, SPR, SNX1, DMAC1, TMOD3, SYAP1, RBM33, ALYREF, NR2C2AP, CHMP5, SLC29A2, SCFD2, TAF8, TXN, CKAP2L, CST6, METTL26, MNT, TMEM126A, OSTF1, ZG16B, LAMP1, KCTD15, CLU, TUBB2B, GINS3, HEBP2, DAG1, SCP2, HRNR, BOD1L1, CANX, LSM7, ADAM9, MRPS16, PON2, ACP1, GGCT, STX12, CTSD, PMF1, SRXN1, SPC24, RAE1, BAG6, SP1, SF3B2, AK2, H2AC18, PPIF, SFN, MRPS28, TFAM, CETN2, CYB5A, ST6GAL1, C1orf198, CPE, CALML5, ACAA2, FXN, PCBP1, ATP6V1E1, DMAC2, H4C1, RNF126, DSG3, IRF3, CRKL, CEP170B, PLIN3, KMT2A, KRT6A, WBP2, VAMP8, COX7C, ITFG2, NME1, TXNDC12, AGPS, RTRAF, PMVK, TPT1, APOA4, KDM5C, CHMP1A, SCGB2A2, HINT2, UBE2M, RBM7, SERBP1, VAPA, PEF1, KRT14, HCCS, NDRG1, BKGD, KRT77, PGRMC2, GFER, ATP13A1, ZHX2, NDUFA13, KPNA3, VGF, NHERF1, CAMLG, SRP14, KRT80, UBE2S, CTSH, PEX19, PLXNA1, CTTN, NUP98, EMC7, CD44, CTU1, LRRFIP1, CDV3, LIN7A, LGALS1, YBX2, IGFBP2, ZNF185, RNASEH2C, PYM1, PRB1, PRKCA, CTNNA2, POLR1D, SLBP, DSC3, MRPL12, ZWINT, PARVB, ECE1, HEMK2, APOD, NIPBL, ANXA1, VMA22, F11R, NAXE, BSG, C6orf47, CNOT2, HMGN1, SNX12, DERPC, BBX, POLE3, ASB9, COMMD3, NPTN, CLIC1, MPZL1, MRPL50, HSPB6, TYMS, CHMP4C, PEX14, SEC16A, ENSA, ERH, NDRG3, NHERF2, CCDC93, C5orf22, MMAB, KPLCE, CDC34, CCDC167, NPM1, BCAS2, TMA7, PRR36, TMEM9, CDC50A, SARNP, TGM1, CHMP2B, HAX1, RANBP1, SON, PLEC, GSTO1, HMGB3, BRI3BP, SNX15, HMGB2, BAG4, NENF, CISD1, TMEM11, IAH1, ACBD5, ABHD11, DCTN2, PMM2, ABHD12, WASHC2A, VAPB, MTDH, MDP1, MSN, PEX5, SSBP1, SERPINB5, MAN1B1, YBX3, PSMD9, COA7, SCO1, PVR, MT-CO2, TOR1AIP1, PRCC, GEMIN8, DOHH, NFKB1, KNL1, PPIA, PEA15, MCM3AP, PSMA1, GGT1, S100A9, ANXA2, NHP2, TMEM167A, CDSN, GPKOW, HNRNPK, RPL17, STMN1, NAA30, UROD, TMPO, GGPS1, C9orf40, H1-10, FLNC, PYROXD1, YBX1, TRUB1, PAFAH1B2, TACO1, FUBP1, KRT85, MRPS6, CSTA, MRPL46, MTPN, VPS28, RPRD1B, HNRNPAB, PINX1, PRDX5, EEF1B2, DDX27, DNASE2, IMPACT, AFP, IVL, ANKRD17, FAM234B, FADD, ASAH1, TPD52, EIF4B, ATP5MG, NQO2, GINS4, VIM, HMGCR, ABI1, TMED4, VPS4B, PPCDC, TOX4, USE1, FOXK1, NDUFA12, AK4, LGALS7, DNAJC13, ZCCHC3, CPA4, FERMT2, LUM, MBNL1, MRTFB, MICALL2, SPINT2, SET, KRT9, NSL1, YAP1, TAF9, KRT1, CNPY2, LARP4B, SDF4, RUNDC1, BCL2L12, DDAH2, SNW1, PKP1, CSNK2B, MPST, SERPINA1, GLO1, CDCA5, SSBP4, MACF1, CHMP1B, UFC1, ATOX1, ATP1B3, C18orf32, HNRNPDL, DDX46, PRKCSH, LZIC, LASP1, RBM27, MANEAL, ARPC5, PIK3R4, NAA10, TXLNA, PPP1R2, MPDZ, LYPLA1, GPR108, TCEA2, HPDL, STIP1, BTF3, CCT6B, NOL11, CD2BP2, AZGP1, TACC3, EDF1, PCMT1, RPS25, RFTN1, IK, FLG, CLTB, ZZEF1, TSNAX, MBIP, OGFOD1, DUSP3, SRSF10, TMUB1, SBSN, KRT17, CEP290, PPT1, NTPCR, SRI, FAM162A, NUDT1, BSDC1, PRAG1, NEURL4, KRT71, NOL7, HINT1, ING5, NAP1L4, UBE2G2, FOXJ2, PCLAF, VPS25, RPL38, COQ4, HPRT1, UCK1, JUNB, FBXO42, PPIL1, PLPBP, EXOC6B, ERF, ARL3, NT5DC2, CIAPIN1, IGBP1, COBLL1, ATXN2, EIF5A, PFDN5, G3BP1, HGS, PAG1, FOXP4, S100A16, APOO, POP4, TBC1D8, CNN2, JCHAIN, BCAP31, GTSE1, CIRBP, CTSB, NDUFB10, SYNJ1, HAL, STIM2, SOD2, PRKCI, BCL9L, CIB1, MOB1A, NAGA, CDT1, MINPP1, RPS5, CALR, PET100, LSM6, MRRF, NSMCE3, ZNF324, FXYD3, DAD1, SRSF9, MRPL41, CGGBP1, YWHAQ, ARG1, CNOT9, SPRR2D, NUSAP1, ZHX3, MRPL14, DR1, NHSL1, WDR4, KHDRBS1, BTF3L4, WDTC1, STAU1, IGSF8, ATP5ME, TGM3, VRK3, ARVCF, POF1B, FUS, TPD52L2, MPC2, DSC1, POLR1G, PIN4, SAFB, DSG1, DHFR, SMC4, BIRC6, UBQLN1, ITPA, CTSC, CALD1, JUP, PAFAH1B3, CREB1, SSX2, ZPR1, RNF167, MRPL38, SGSH, DSP, MARCKSL1, ESS2, GPR180, ALB, FOXA1, NECTIN1, PSME2, MIS12, C11orf68, NUP58, CISD2, UQCRB, RPE, TADA2B, TSN, FRRS1, MYCBP, KRT4, C1orf116, ELOC, PFDN6, UBE2I, MYO5A, TEX264, GSTM3, EMC6, CCDC124, STAP2, MTX3, TRADD, NUP50, PCGF2, DBNL, MRPL13, FDX2, RBM39, KHSRP, PARK7, SERPINB3, VASP, CHRAC1, AIMP1, NDUFC2, UBQLN4, CALM1, CYCS, SUMO2, MORC3, SEC61B, LTBR, MYL6, MARCKS, ZNF503, CSTF2T, WDFY1, HSPE1, MMGT1, RBM3, SEPTIN10, KRT78, CDC37L1, RASA1, DDT, RCN3, MAVS, SNRPA1, COXFA4, HBA1, ADRM1, ZFYVE19, KRT13, SSU72, AK1, COQ7, PGRMC1, HEXIM1, PDLIM1, ARHGEF12, ALCAM, LYSMD2, ACAD10, GAR1, GNL3L, TCOF1, PODXL, FLG2, AK3, CBR1, KRT16, ECM1, FAM241B, HGH1, TMEM165, BAG3, FLYWCH2, RAD23B, UBAP2, TRIR, SPRR3, COX6C, LRRFIP2, GSDMA, ERO1A, CUEDC2, UBE2J1, TMTC3, FTH1, MRPS18B, DCTPP1, MRPL11, MSL1, MRPS23, ZFAND6, EIF3A, HCFC1, AGR2, CDKN2C, RNF169, PTRHD1, GTF2E2, TJP1, NAPA, CAST, FXR2, UBE2H, CASP14, SRSF3, PCNP, NUDT9, GOLM2, ZC3H14, COMMD8, HSPB1, SNAP23, C1orf122, NDUFV2, KRTCAP2, G3BP2, M6PR, SERPINA12, NRBF2, FABP5, SMARCE1, CSTB, GNS, MYOF, NECAP2, DNAJC19, WAC, PBDC1, PIGR, WASL, LAMTOR1, HAUS8, SNAP29, YIPF6, AMY1A, ATP5PO, KRT5, PSME1, AVEN, TCEA1

Column: 12943_2025_2320_MOESM6_ESM.xlsx-S5_01_Venn_Diagram_PC3-Unnamed_21
Genes (90): GATA6, CCDC85C, SIGIRR, IL17RA, KIAA0586, AGTPBP1, FAM50B, MFAP1, CARNMT1, MBLAC1, UBE2E3, N4BP1, TBC1D22B, HIP1, TGFB2, HMG20B, COA7, THNSL1, WDR76, ASMTL, PLEKHA2, NFX1, CMIP, DGKE, NTN4, RUSC1, TRAPPC6A, FAM76A, RABL2A, COX11, TSEN15, MND1, AFM, SASH1, MAOA, PHF23, TMA16, ZFHX4, IFRD2, GPT2, RUNDC1, SOX6, PICK1, IFT122, PDE4A, PBLD, SASS6, INPP1, HSPB6, HP, SSRP1, SREK1IP1, ABCB5, MYH11, ZNF469, FARS2, ZBTB10, UNC13B, DGKQ, SCAF11, PUSL1, CDC37L1, RGL2, MTMR12, CP, LRP1, PKNOX1, GAS2L1, POLE2, ARMH3, TFAP4, MT-ND5, ORM1, SCRN2, MAGEA4, MRC2, PTPRB, WASF1, PDCD2, COL6A3, ZNF143, GAS2L3, MT-ATP6, RNF41, DOCK9, ENPP1, NGRN, SLC38A10, CENPQ, GTPBP6

Column: 12943_2025_2320_MOESM6_ESM.xlsx-S5_01_Venn_Diagram_PC3-Unnamed_26
Genes (373): SLC4A2, GCC2, ARHGAP21, PCDHA5, DLG4, LRRC15, ZZZ3, SUV39H1, MTMR14, WDR62, SMARCA4, CASK, HECTD4, ZNF579, TRERF1, DOT1L, PPIP5K1, OSBPL8, TRIM27, DVL1, LRTM3, TMEM87A, MRPL28, EDRF1, EPHB2, TUBGCP5, LPGAT1, NSUN4, NABP1, WNK4, CASP6, EMP3, FRYL, MTMR9, GPN3, GIGYF1, DENND10, MPP7, CDC42BPA, ERAP2, DHX35, ARHGAP28, ZSWIM8, DHX32, SLC25A21, INA, TMEM259, PIAS2, TMEM245, INPP4B, MICAL3, UHRF2, GTF2H3, CASP9, PAPOLG, VPS36, CBX4, URB2, STAT6, RUSF1, TMEM102, NOTCH1, DIAPH3, NEK5, PDE6D, TRIM32, FGD6, SQLE, POMGNT2, FHIP1A, EP300, RETREG2, TRAPPC13, MRPL57, URGCP, TOR3A, KBTBD2, NSA2, ANAPC5, SLC67A2, SDAD1, CPNE8, MGA, GPCPD1, ACTR6, ZMYM3, CNNM3, TRIM5, RDH10, CNNM2, CUTC, ANAPC4, PAFAH2, RBKS, TOMM40L, PNPLA8, URB1, CYP2S1, NADK, CWC22, FOLH1, WIPI1, MTIF2, MMP21, PTDSS1, YAF2, RALGAPA1, RHBDF2, MCUR1, SLC6A6, GPR107, ZNF813, RIOK3, UACA, AGTRAP, SMAD1, PI4K2B, RNGTT, RPP25L, GLI3, ESRRA, NCAPG2, TRAPPC11, GLCE, LAGE3, RAB5C, SLC29A2, BBS2, SYNJ1, YIF1B, BTBD9, AMBRA1, ARL6, NXN, HSDL1, ITM2C, DOLPP1, ITPR1, TDRD7, RMP64, RAB30, ALG2, SELENON, ZNF808, AHCYL2, GPAM, GNAI1, ALS2, DYSF, PIKFYVE, FEZ2, SPG11, MAPK12, IGHMBP2, CDK5RAP1, CDK16, ERC1, RTKN, LUC7L3, SGO2, CUL7, WDTC1, R3HCC1, LPIN3, NSD1, SMC6, YIPF3, NDST2, COL18A1, TATDN2, HAS3, UBR3, GEN1, RAD1, PRKCZ, F13A1, ASNSD1, IP6K1, NEK1, CHKA, HERC1, APOBEC3B, FLVCR1, GRAMD1B, POGLUT2, KATNB1, SOS1, ZBTB35, USP28, ABCC12, PRB4, UBAC2, RPS29, ATP6V0A2, MAML1, PGS1, POC1A, SECISBP2, MT-CYB, H6PD, ARHGAP11A, MASTL, KIF13A, CPEB4, TCF20, ANKRD52, POLR2I, RHOB, IFT56, EXOC6, RBM19, PHACTR2, SMYD3, HOXA13, NBEA, ZNF316, MED16, MICAL1, PMS1, RTN4IP1, PARP9, TNC, UGT8, NKPD1, GPR108, GRHL2, ATP1A3, SPG7, TRUB2, ABCB8, ETNK1, GALNT1, TTC38, POLG, REEP4, EI24, ODR4, DENND6A, STOM, MTHFS, MICU2, GMPR, TRIP6, LRRC14, CAPN5, KAT8, CTCF, MAP2K5, FBXO6, CDK12, FBXO3, UBASH3B, AMPD3, GPX4, NR2C1, NRIP1, ARB2A, PRAG1, SACK1D, LRRC42, KMT2D, EPHB4, ZNF8, EED, FMNL3, USP11, TMBIM6, GPRIN3, GPATCH8, APAF1, AGO1, UVRAG, CGRRF1, HEATR5A, NAB2, MSMO1, ADD3, AP4E1, AGPAT2, ASPM, AAGAB, DCAF4, UBN2, PARS2, CEP131, LRRC45, DOCK6, FAM241A, MGAT4B, TGFBRAP1, C5, ZC3H13, DOCK4, INPP5K, SLC30A6, FPGS, PYROXD1, ZMIZ2, DOP1B, WRN, SNAP47, ERLEC1, AKAP9, ANO10, DENND3, SMPDL3B, SPAG17, THEM4, TRIM65, RAB3C, SMUG1, TAF5L, TBXAS1, PARP2, ARHGAP12, SYTL2, SLC16A7, AP1G2, ATP11C, THADA, PTGR3, LIG4, GALNS, SIK2, RMC1, TPM2, SPRYD4, GPR39, MIDEAS, RGS14, HECW2, STAG1, RAD17, DCAF1, TRPS1, AP4S1, DYNC2H1, TRMU, IPO13, KIF21A, YEATS2, CEP72, OCLN, ARL6IP6, MPC2, PCCB, FMNL2, XPO6, ABL2, EML1, EIF2AK4, PIAS4, LYN, ELP3, KIF1C, AAR2, PRELID1, C10orf88, LYPD3, FXN, PCIF1, TBC1D4, FAM76B, ZFYVE26, FANCG, SLC37A4, GDPD1, SH3RF3, REPIN1, WDR24, SLC52A2, TATDN3, ATL1

Column: 12943_2025_2320_MOESM6_ESM.xlsx-S5_01_Venn_Diagram_PC3-Unnamed_32
Genes (109): IL36RN, IL36G, PTPRA, GDA, ACYP1, PRSS8, SMPDL3A, RAB25, HSPB8, KLK6, MICALL1, SCAF8, KANSL1, SGF29, BDH2, PLA2G4B, CINP, MAPK13, F11, TROAP, TRAF6, LCN2, PUS7L, PSAPL1, RNF141, ANXA8L1, ARHGDIB, SAP30, CARD18, SORBS1, CHI3L2, AKR1B10, PJA2, TPPP3, LY6D, ZNF696, KRT38, ALDH1A1, PLA2G4D, ABI3BP, TXN2, BEND3, PLEKHF1, ATP6V1C2, SLC25A28, SEZ6L2, LONP2, TJP3, TREX2, LAD1, SDCBP2, LDHAL6A, KLC3, CPM, ATRAID, TEDC1, ACP3, RIPK4, TMCC1, IFRD1, EPPK1, STAT3, ARHGAP19, KLK9, BNIP3L, NAAA, MYL2, ABCC4, CAPNS2, ALDH3B2, NDEL1, SZRD1, ELOVL4, TFAP2D, ALDH2, ALDOB, PRC1, NAPRT, CST3, SYNE2, SCEL, LARP1B, NDRG2, ICOSLG, ENDOU, RIGI, PTCHD4, KIF7, CRCP, SRSF2, TRIM29, RAB11A, FNBP4, MYOD1, FGFR1OP2, SULT2B1, CA2, SRCAP, GBP2, IRAK4, SMPD3, HOOK1, KRT12, MRPL18, HEXA, ARPIN, LAMTOR2, EHD3, RBFA

Column: 12943_2025_2320_MOESM6_ESM.xlsx-S5_01_Venn_Diagram_PC3-Unnamed_38
Genes (54): NPHP1, CRELD2, MT-ND2, AP1AR, ARPP19, TIMM10, SNPH, ACBD6, KRT33A, COL1A2, RPL3L, SMIM15, RPS19BP1, OGFRL1, HIGD2A, KRT27, ATP5MK, ULK1, MIX23, CEP170B, HMGN4, ALAS1, CD81, MRPS12, NPTXR, G0S2, FMC1, MRPL54, KLF16, PRR36, KRT82, HERPUD1, ZNF26, MACIR, SNX11, DPYSL4, DESI1, TNNT3, KRT25, SRFBP1, COA3, MAX, SMIM7, ANKRD13D, DUSP23, TIMM13, SPRY4, TNFRSF10A, SFSWAP, PRSS23, SLC35A4, B4GALT3, DMAC1, SGSM2

Column: 12943_2025_2320_MOESM6_ESM.xlsx-S5_03_DEPs-Genes; 12943_2025_2320_MOESM6_ESM.xlsx-S5_03_DEPs-Gene
Genes (16): FBN2, BAG2, YWHAQ, HGS, NAPG, MED6, YBX1, JUP, VBP1, RPL27, CAPS, MAP4, UMPS, OPA1, VPS45, PSMA3

Column: 12943_2025_2320_MOESM6_ESM.xlsx-S5_03_DEPs-Genes_1
Genes (305): GSPT2, SRPRA, HSP90AB1, PKP3, TCP1, PPARD, TNS3, NCEH1, HDLBP, PEX1, MCAT, TMX3, TFRC, MYO1B, VBP1, FASN, ETF1, DDX56, TOP1, VDAC2, DDB1, GCN1, DNAJC2, FAM241B, SPATS2L, WDR77, PARP1, GCLC, CCDC59, RPL32, LRPPRC, FBL, HNRNPU, NQO1, GTF3C1, H1-0, SEPTIN7, POLR1G, RNF213, ASF1B, PSMD12, SBSN, RPF2, SNX6, LIMS1, RACK1, KRT9, RELA, KRT17, XRCC6, SERPINB12, PGM1, MCM7, RBM14, KRT16, AK1, PLAA, NUDT3, GRPEL1, TXNRD1, RRM2, EML4, TRIP13, PDE12, STXBP1, KRT77, JUP, HSPA4, GLUL, CHP1, RPS14, DLD, SMC3, HLTF, RPL4, WDR82, DMKN, PUF60, DPYSL3, OSBP, AP1M1, RPL6, CCT6A, YBX1, PAXX, AGAP3, RPL7, GGCT, EIF3L, PKM, AP3S1, RPS13, PPP4R3A, S100A2, GBE1, YES1, SMU1, PABPC4, DDX39A, GSR, RPS9, LGALS8, NCAPG, GET3, STEAP3, GAK, TMEM43, F11R, HPGD, ABCF2, FLNB, SEC24C, SNRNP200, SLC25A5, MTPN, G6PD, RDX, SPTBN1, RPS25, WIZ, SEPTIN10, ATP5F1C, RPL21, GPX8, KIFBP, ESYT1, RPS23, CASP14, PRKDC, TACO1, AP1G1, ALDH1A3, TAX1BP1, NHERF2, MAVS, DNMT1, TARS1, ACADVL, GNPDA1, RPN1, KRT5, CYFIP1, AZGP1, APEH, SND1, CHAMP1, TMX2, PNPT1, FMR1, FLNC, EIF2S3, PEX19, AIFM1, ITGA6, FXR1, LMNB1, TRMT1, KRT14, TPD52L2, AP2M1, CAPN1, COPG2, DHX9, NUP210, LCN1, GPD2, TBL1XR1, SUGP2, BAG2, DDX54, UPF1, IMPA1, PCYOX1, DSC3, CLTC, INTS7, HPX, NUP155, B4GALT5, TXN, RAB32, TLN1, PRPF3, ANLN, PLEC, VDAC3, TKT, COPB2, LRRC59, EEF1A2, MPST, TRAM1, MCM5, IDE, CSRP1, ZC3HAV1, CALML3, SEC23A, SAMM50, RABL3, TGM2, WDR1, SERPINB13, CGAS, DSP, PRMT5, PRPF19, MAD2L1, AGRN, SYNJ2, EPHA2, PPAN, FASTKD4, COPA, PHAX, DPYSL2, CPNE1, MAP2K3, CSNK1A1, ACOT9, UAP1, ERLIN1, FTSJ1, BAG3, CBX8, RHEB, CNOT1, SMARCA5, RPL18A, MKRN2, TIMM44, TASOR, SPAG5, PSMA3, MYOF, PDS5A, ENO1, POP1, ABHD5, NARS1, RPS6KA1, RPL3, UTP18, ABHD12, SLC12A2, NOP56, PSMB5, SACM1L, AHCY, ACACA, ERF, NUP214, GSPT1, IMPDH2, ITSN1, CSTA, AHCYL1, BUB1B, AGPS, SF3B3, WDR33, COPB1, NUDCD1, DDX24, FLNA, FSCN1, RPS8, TWF1, RANBP3, RAB13, LONP1, PDLIM7, PDS5B, ZMYM2, PPP2R5D, RUVBL2, CIRBP, CALML5, PLRG1, DHCR7, EIF4A3, PCMT1, SNX18, CDC5L, AP2B1, KRT78, SERPINB3, MTHFD1, AKT1, KRT2, CUL1, RAB1B, VARS1, POGZ, S100A7A, CSRP2, SERPINB5, LNPEP, HSP90AA1, SLC25A3, DPP9, RTCA, CAT, EIF2D, TRA2B

Column: 12943_2025_2320_MOESM6_ESM.xlsx-S5_03_DEPs-Gene_1
Genes (310): SERPINB13, GGCT, LMNB1, POLR1G, ENO1, SMARCA5, PKP3, CSNK1A1, GCN1, PDS5B, NUDT3, TRA2B, PDLIM7, RABL3, WDR82, SF3B3, ANLN, PRPF3, SNRNP200, CHAMP1, POP1, YBX1, HPX, TMEM43, ABHD5, AGPS, EEF1A1, ASF1B, AGRN, COPA, TRAM1, TMX2, TASOR, RPL3, RPN1, FASTKD4, UTP18, FMR1, PRKDC, HNRNPU, RAB1B, DPP9, PRMT5, LGALS8, SPATS2L, VDAC2, MAP2K3, DNMT1, RHEB, MTHFD1, HLTF, CALML5, FLNC, KRT9, COPG2, PGM1, MTPN, F11R, DDX24, ATP5F1C, CSTA, HDLBP, CSRP2, DDB1, SERPINB5, RPL4, PLRG1, GBE1, PCMT1, UAP1, GNPDA1, DSP, AP1G1, S100A7A, ETF1, LRRC59, DHCR7, CAPN1, RPS6KA1, KRT16, MYOF, PARP1, CIRBP, SMU1, HSP90AA1, RPS8, APEH, RPL21, NUP155, UPF1, ITGA6, RPS23, EIF2S3, GRPEL1, GPD2, HPGD, GCLC, POGZ, SEC23A, AIFM1, EIF4A3, GSPT1, RPF2, SPTBN1, DNAJC2, PKM, KRT17, DSC3, SERPINB12, AP2B1, CLTC, MAD2L1, EML4, TNS3, PPP2R5D, CPNE1, NUP214, RUVBL2, SLC25A5, CCT6A, TLN1, GSPT2, PDS5A, S100A2, YES1, PEX19, CALML3, NCAPG, PCYOX1, GPX8, SEPTIN10, RPL18A, NUP210, DDX54, DDX39A, SMC3, AHCYL1, MPST, FAM241B, TARS1, BAG2, RANBP3, HSPA4, KRT78, SLC25A3, ACACA, RPL32, TRMT1, NCEH1, PPARD, PSMD12, TOP1, COPB1, PUF60, VARS1, DMKN, EEF1A2, FASN, PEX1, SYNJ2, FLNB, MKRN2, LCN1, RPS13, IDE, AP2M1, WIZ, TBL1XR1, CNOT1, PSMB5, RAB32, SPAG5, TFRC, PDE12, BUB1B, G6PD, CDC5L, GTF3C1, FTSJ1, RPL6, SACM1L, GSR, RPS25, INTS7, XRCC6, PNPT1, CUL1, SUGP2, RPS14, PRPF19, CASP14, FBL, KIFBP, LIMS1, NQO1, IMPA1, EIF3L, ACOT9, DPYSL2, RRM2, SBSN, TXNRD1, WDR77, SEC24C, GLUL, PLEC, TMX3, RTCA, CALM1, AZGP1, KRT2, LONP1, ESYT1, PHAX, RAB13, DHX9, AP3S1, TIMM44, TWF1, SNX18, VDAC3, CGAS, LNPEP, PABPC4, FLNA, RPS9, NUDCD1, RPL7, ABCF2, EPHA2, DPYSL3, WDR33, LRPPRC, WDR1, B4GALT5, ALDH1A3, KRT77, PPP4R3A, CAT, RDX, TKT, RNF213, FXR1, SND1, JUP, NOP56, SNRPG, MCM7, AKT1, STXBP1, HSPA1A, FSCN1, CHP1, DLD, TGM2, CSRP1, GET3, AP1M1, ERF, MCAT, PPAN, H1-0, TAX1BP1, CYFIP1, DDX56, ZMYM2, BMP8A, RACK1, OSBP, MYO1B, CBX8, MCM5, SRPRA, BAG3, ITSN1, VBP1, STEAP3, AHCY, ACADVL, ABHD12, TCP1, AGAP3, SEPTIN7, CCDC59, PSMA3, TPD52L2, TRIP13, PLAA, TACO1, KRT5, HSP90AB1, RBM14, SAMM50, NARS1, MAVS, COPB2, AK1, ZC3HAV1, SERPINB3, KRT14, RELA, GAK, PAXX, IMPDH2, SLC12A2, SNX6, NHERF2, TXN, EIF2D, ERLIN1
